Paper: PMC7014570
Gene lists read by software from the paper's tables and supplementary files (Rummagene). Names were converted to human gene symbols, whatever the organism studied; row order is not kept.

Column: mmc2.xlsx-Final_list-Unnamed_1
Caption: (see STAR Methods). All six subunits of the TFIIIC holo-complex were identified (Figure 2A; **Table S1**)  Table S1. RIME Analysis, Related to Figure 2ASAINT analysis of TFIIIC (GTF3C2 subunit as bait) co-immunoprecipitated proteins in RIME experiments. Reported are several columns with the indicated identifier. The three columns “Samples” contain the number of spectral counts identified in the three independent biological experiments separated by a vertical bar (|). FDR is also indicated for each of the prey proteins
Genes (337): ACAA1, ACAT1, ACLY, ACOT1, ACOT8, ACOX1, ACTN1, ADNP, AHCY, AIMP1, ALDH18A1, ALYREF, ANXA11, ANXA6, AP1B1, AP2B1, APEX1, API5, ARCN1, ARF3, ARF4, ARF5, ATP6V1F, BAG6, BANF1, BLVRB, BOLA2, BTF3, BUB3, CAND1, CBX1, CBX3, CBX5, CCDC6, CCT6A, CDC73, CDK1, CDV3, CELF1, CHD4, CHD5, CHTOP, CIRBP, CLIC1, CLIC3, CNDP2, CNN3, COASY, COPA, COPB1, COPB2, COPG1, COPZ1, COX5A, CPNE1, CPNE3, CPSF6, CPSF7, CRIP2, CSE1L, CSN3, CSRP1, DBNL, DCTN1, DDB1, DDX1, DDX17, DDX3X, DDX42, DDX46, DDX5, DDX6, DEK, DHX15, DHX38, DHX9, DNM1L, DNPEP, DUS3L, ECH1, ECI2, ECPAS, EDC4, EDF1, EEF1D, EEF1G, EEF2, EIF1, EIF3A, EIF3B, EIF3C, EIF3E, EIF3H, EIF3I, EIF3L, ELAVL1, ELOB, ELOC, ENSA, EPPK1, ERH, ESRP1, ESRP2, ESYT1, EVPL, EWSR1, FEN1, FKBP3, FKBP4, FKBP5, FLNA, FUBP1, FUBP3, FUS, FXR1, FXR2, G3BP1, GCN1, GFPT1, GRB2, GRHL2, GSTK1, GSTM3, GTF2I, HADHA, HBB, HDAC1, HDAC2, HDGF, HK1, HMGA1, HMGB1, HMGB2, HMGB3, HNRNPD, HNRNPF, HNRNPK, HNRNPL, HNRNPR, HNRNPU, HSD17B10, HSDL2, ILF2, ILF3, IMMT, IPO5, JPT1, KCTD3, KDM1A, KHSRP, KIF11, KPNB1, LMAN1, LMCD1, LMNA, LMNB1, LMNB2, LUC7L, MATR3, MCCC2, MCM2, MCM3, MCM4, MCM5, MCM6, MCM7, MCTS1, MIA3, MSH2, MT-CO2, MTA2, MTCH2, MTDH, MYH10, MYH14, NACA, NCOA5, NEDD8, NELFB, NELFE, NMD3, NME2, NONO, NPLOC4, NPM1, NSF, NSUN2, NUCKS1, NUDT21, NUFIP2, NUMA1, OLA1, OPA1, OSTF1, OTUB1, OXSM, PABPC1, PABPC4, PAK2, PARP1, PCBP1, PCBP2, PDCD4, PDCD6, PDS5A, PDS5B, PEBP1, PFDN2, PFDN5, PGK2, PGM2, PHB1, PHGDH, PLEC, PPM1G, PPP1CA, PPP1CB, PPP1R3A, PRDX2, PRDX5, PRKDC, PRMT1, PRPF19, PSMD2, PSMD3, PSMD5, PSME2, PSME3, PSPC1, PTBP1, PTBP3, PTPA, PUF60, PYM1, RAB10, RAB14, RAB1B, RAB5C, RAD50, RALY, RAN, RBBP4, RBBP7, RBM14, RBM25, RBM3, RBM39, RBM4, RBM8A, RBMX, RBP2, RCC1, RCC2, RCOR1, RCOR3, RNPS1, RPL14, RPN1, RPN2, RRBP1, RTCB, S100A6, SARNP, SART3, SATB1, SCP2, SEC13, SEPTIN9, SET, SF3A1, SF3A3, SF3B1, SF3B2, SF3B3, SF3B4, SF3B5, SFPQ, SLIRP, SLTM, SND1, SNRPA, SNRPD1, SNRPD2, SNRPD3, SON, SRP14, SRP54, SRP72, SRRM2, SRRT, SRSF1, SRSF5, SRSF6, SRSF7, SRSF9, STAT3, STAU1, STIP1, STRAP, SUMO1, SUN2, SYK, TAF15, TCEA1, TJP2, TKT, TLN1, TOP1, TOP2A, TPM1, TPM3, TPR, TPT1, TRA2A, TRA2B, TRIM28, TRPS1, TSTD1, TXLNA, TXNL1, U2AF2, U2SURP, UBA1, UBTF, UPF1, VBP1, VDAC1, VDAC2, VDAC3, WDR1, XPO1, XRCC1, XRCC5, XRCC6, YLPM1, ZFP91, ZMYM2
